Paper: PMC2855718
Gene lists read by software from the paper's tables and supplementary files (Rummagene). Names were converted to human gene symbols, whatever the organism studied; row order is not kept.

Column: pone.0010192.s004.xls-Sheet_1-Unnamed_4
Caption: (Figure S2, **Table S1**)  Classification of MHC genes according to their promoter methylation status in hESCs Shef-1, NT2 cell line, iPSC cell line and human fibroblast IMR90. The classification criteria are described in the Methods S1.(0.07 MB XLS)  Click here for additional data file
Genes (34): ULBP2 HLA-DMA HLA-DQB2 PSMB9 HLA-DPB1 HLA-B PDIA3 HLA-E RFX5 ULBP3 HLA-DQB1 HLA-F TAP2 PSMB8 TAPBP CANX CIITA HLA-DMB HLA-A HLA-DRB5 HLA-DOA RFX1 MICB HLA-DRA MICA ULBP1 HLA-DQA2 HLA-DPA1 B2M HLA-C HLA-G HLA-DOB CALR TAP1

Column: pone.0010192.s004.xls-Short-Hypermethylated_in_hESCs_0_7
Genes (25): CANX HLA-A HLA-DMA HLA-DPA1 HLA-DQB1 HLA-B HLA-DOB B2M HLA-DQA2 HLA-E CALR RFX5 HLA-DRB5 HLA-DRA HLA-DPB1 HLA-DOA TAP2 HLA-G RFX1 TAP1 HLA-DMB HLA-F HLA-C CIITA HLA-DQB2
